Paper: PMC8469983
Source: Rummagene, which extracts columns of genes from supplementary tables. Genes are given as human symbols even where the study used another organism, and not in the table's order.

Column: cells-10-02174.nxml--Gene_Name
Caption: of 51 differentially expressed, secretory protein-coding genes, including 29 genes upregulated at least twofold (**Table 4**)  Genes encoding secretory proteins. Transcript name is given as “AMEXTC” if found in the reference genome or “MSTRG” if identified as novel by StringTie. Gene names are left blank for UniProt entries without a listed gene nameMMP21NDNF-PROZC4COL5A1HAPLN4FCNV1_VARKOPKDCCANGMSMBOSTNIL12BCETPWNT6TSPEARIL18IL8FGF2GDF6ACOL5A3CHIT1SFTPDSDF1ADAMTS3HMCN1
Genes (23): PROZ, COL5A1, TSPEAR, OSTN, WNT6, ADAMTS3, MSMB, HAPLN4, PKDCC, HMCN1, CXCL12, CXCL8, MMP21, NDNF, SFTPD, C4A, FGF2, CHIT1, IL12B, ANG, CETP, IL18, COL5A3

Column: cells-10-02174.nxml--Gene_Symbol
Genes (10): ITGA6, ITGA5, ITGA4, ITGA2, ITGAX, ITGB3, CAV1, ITGB2, ITGAV, ITGA2B
